Paper: PMC13612829 (part 2 of 3)
Source: Rummagene, which extracts columns of genes from supplementary tables. Genes are given as human symbols even where the study used another organism, and not in the table's order.

Column: 41467_2026_76648_MOESM18_ESM.xlsx-Supp_Figure_2e-o-Unnamed_104
Genes (1240): DHRS7, CCNF, PSMD6, HDAC7, UBQLN4, ZNF320, EIF2B5, CD151, SLC4A2, BBS2, RFFL, TBC1D10C, CILP2, SEC31B, PISD, AMBRA1, CFAP119, ZNF768, SMIM15, MAN2A2, MANBA, FUCA1, DPP9, NAXE, PER3, FBP1, PPP1R12A, CBFA2T3, ZZZ3, UBE2I, BBIP1, TEX10, CACNB4, MSL3, WDR11, MRPL20, TUT7, CYB5B, DGCR2, SKI, PRPF38B, ZDHHC12, ZSWIM8, TECPR1, CCDC186, MOB2, DMXL2, CCDC88A, IMMT, AGAP2, RAF1, ETFB, GPR108, PIAS3, TMED4, NCOA5, ZSCAN30, TRIP10, TMEM14C, KMT2D, RUNDC1, MRPS17, PLAC8, TRAF4, PPP4C, TNPO3, ORMDL3, RNFT2, LRRC14, DENND5A, STMN1, VPS11, SFXN5, NT5DC2, BLTP2, TSG101, PEAK3, SCAF4, NUP188, RASA3, ALS2, AP1G2, ATXN1, C1GALT1C1, CNOT1, ZNF408, PSMD2, SSR4, SF1, CAPS, IFI6, NQO1, GPRC5C, MAPK12, STARD4, TRABD, SLC25A19, PRC1, TMOD1, CRBN, GGT7, CHD4, PGGT1B, VKORC1, GDF11, ZNF524, SCAMP2, UBAP2, SBF1, MAP3K13, PIGZ, ZDHHC8, SPHK1, TTC14, MYL5, LSM10, SFMBT2, TNS3, INPP5B, WASHC2A, ABHD14A-ACY1, MXRA7, SLC35F5, ISG20L2, TDP2, RPS26, SOCS3, NBPF15, MYO5A, LRPPRC, SLC39A13, NRBP1, CERK, DBN1, YTHDF3, SNRNP200, HAUS5, ZNF428, PNN, MECP2, XRCC6, CRLS1, OS9, KMT2C, MDN1, TARBP2, SMYD3, GPS2, CALM3, AKT1, NAT9, KIAA1614, ZNF600, GATAD1, ADH5, NFKBIB, NBPF11, NR6A1, WBP11, LMBR1, AHDC1, DAGLB, NAB2, DPP3, RASGRP2, RASGRP4, CCDC127, PCYT1A, FBXO46, HAGHL, TMEM184B, INAVA, SMARCD2, SDF2, MBD1, GAPVD1, ISYNA1, RPL26, FRYL, ROGDI, FYRD1, MUC1, CLEC11A, NUP160, C2CD5, ST6GALNAC2, VPS37B, DDX51, COX4I1, ANP32E, CEP97, IP6K1, RNF14, UBE3B, FOXM1, IDH3B, ARHGEF2, PEX1, GDPD5, BCL7B, ZNF875, ZYX, DCTN1, CCDC57, COL8A2, NICN1, FUOM, CYB561A3, POMT1, SHISA5, FAU, ACY1, RAD51AP1, ASB6, PDK2, FHIP1B, CCDC93, CCZ1B, ALDH3A2, PNRC1, SIN3A, TRIM25, ADISSP, NUP107, VMA22, RHOT2, DNAJB2, ANKRD54, EIF6, C12orf76, ZNF736, GOLGA8B, ZNF778, MYL12A, SLC66A2, GNPTAB, SLC29A2, SSBP4, NRBP2, SPG21, SIRT7, CNPY2, GOLGA8A, KCTD13, ATP5PD, GNB1, KCNK6, RGS19, CCT6A, CCT7, VPS26C, WDR45B, GFM2, ARHGDIA, NELFCD, BECN1, ELOA, SPG11, ARHGEF40, HIRA, GSK3A, HTD2, NCKIPSD, KMT2B, E2F4, ING4, FUZ, GDF15, CDAN1, VPS51, ZNF546, PITPNM2, POLG, ST3GAL2, BSDC1, SLC25A1, UBTF, RETREG3, PGAP6, HEXA, USP49, ARL8A, GIT1, HGS, NADK2, ELAC2, TRIP6, GMPPA, CASP9, TTC3, FANCE, CYB561D2, OLIG2, DDOST, DCAF12, PARP12, UBXN6, VPS4B, APOBR, PGGHG, SGSH, RNASET2, VPS53, RTL5, ZBTB7A, SNF8, CASP2, HDHD2, INTS14, RABIF, R3HDM4, PHF23, FBXL19, PEX11B, EEIG1, OAZ2, PSME4, MAP2K5, ECHDC1, PTGDS, NDUFV1, ALYREF, MAN2C1, TIA1, TBK1, COX11, GTF2A2, EIF2AK1, MMP25, INTS2, BID, ENOSF1, SPTY2D1, CALM2, DUSP2, MPO, SIRT6, RBMS1, SF3B4, PNPLA2, TMEM176B, MSI2, TAF11, RUNX1, FBXL6, ADAM9, SSBP3, RMP64, FTSJ3, NPHP4, C6orf62, METTL17, DCUN1D2, ASH1L, GTF3A, DEF6, TNNT1, ANKRD28, DDX20, SKIL, MGLL, SMG8, EFTUD2, POLL, AXIN1, MXRA8, POLR3H, REEP6, APPBP2, ELOF1, STAT2, SLC75A1, PEF1, FDFT1, GPR68, IFITM1, CNPPD1, CLOCK, KHSRP, NLRC3, PLAAT3, LRRFIP2, SCMH1, SERINC3, IAH1, PDAP1, TSC1, LPCAT2, ITGAX, RPRD1B, NDUFS8, AUNIP, DNAJC7, PLIN3, RNF130, NT5C2, ATXN7L3, NDRG1, YY1AP1, USP48, TEP1, TOMM5, SLC8B1, BRF2, APOE, UBE2S, RBM39, RPL3, ZPR1, ZNF461, HYOU1, PDLIM7, EGLN2, BANF1, HMOX1, KDM6B, HJURP, CNR2, SLC25A22, RPS23, CARS2, PDE7A, P2RX1, PMPCA, CLCN7, VAT1, UTP6, IGHMBP2, DMAC2L, MAF1, DPM2, TOM1L2, DMAC1, NFKBIE, EXO5, COX19, LYL1, CAMK2G, FOXH1, RAC1, SLC12A4, C19orf25, ITPRID2, MESD, SETD6, ESYT1, LMTK1, WRNIP1, ARFIP2, VPS37C, WDR70, ZNF616, PRDX2, CIB1, DVL2, RICTOR, CUL2, NAGA, HECTD1, DNAJC17, ZNF394, MRNIP, PYGO2, NUBP2, MYBBP1A, FXR2, NDST2, FMNL3, ZCCHC14, GPCPD1, PDIA6, TPP2, KIAA2013, RUBCN, HSDL1, FGR, UCP2, TNPO2, DCAF11, TIMM29, ARHGAP4, USP21, PPT1, BRAF, GTF2H1, CPEB2, DDX17, TXNL4A, CERS5, MYO1C, LIG3, ELF4, C6orf89, FIBP, TMEM63A, PHF21A, B3GAT3, YWHAH, TPP1, ZNF780A, ERCC5, CZIB, MTMR12, POM121C, CUL3, LUZP1, ITSN2, C1orf56, L3MBTL2, PLPPR2, SLC25A39, RPL24, SFXN3, FAM229A, RIN1, BACH1, ZNF799, EXOSC3, ZDHHC24, GRK2, TRAPPC2L, MED16, SH3BP5, PCBP2, SPMIP1, CCDC69, HOMER3, SPTB, EDF1, MTA2, PPAN-P2RY11, HMGXB4, PASK, AKT2, MVD, AQR, EIF4G2, RC3H2, CARHSP1, LOXL3, MTPAP, HNRNPL, FARSA, CCT2, NAXD, MBD2, RIPK3, VDAC1, RNPS1, GALNT6, IFFO1, ELK4, CERT1, ATL2, YPEL3, WSB2, MRPL32, SIAH1, OTUB1, MAN2B1, MXD4, FBXW7, CHID1, SLC35E2B, RHOF, ITGB1BP1, NPC2, ELOVL1, LAPTM5, WDR55, GMIP, TNFRSF1A, PRKAR1A, LRFN4, GGA3, ZNF395, NR2F6, HDAC10, HACL2, RANGAP1, PPIB, ACP5, GBA2, TBC1D24, GNB5, GPS1, PITPNM1, SLC10A3, HSD17B10, LIN37, ZNF182, GTF3C3, POLR2F, RELL2, ZBTB4, TBC1D8, ZBTB48, USP4, ERO1A, HMGCR, SPSB3, CLK1, UBE2Q1, TUBA4A, MPPE1, PSMA7, TUFM, CPNE1, STX10, MTO1, PGAP3, ARFGAP2, CCT5, ARHGAP21, SORBS3, MAPK7, DEDD2, FBXL3, ZNF646, NVL, TBL1XR1, CD164, TRNT1, NOC2L, SSB, SIRT2, PTMS, DMXL1, BBLN, FAM3C, SLC26A2, DENND4B, ENG, PYM1, AARSD1, TPRG1L, CIITA, BRAT1, DDX19A, PITRM1, ARHGEF11, GGA2, PNRC2, IFITM2, TP53INP1, RPL35, TMED10, RNF111, PTGES2, SUGP1, PLSCR1, AKAP8, SEMA4C, FOS, CSNK1D, COL23A1, PHIP, TCAIM, ERAL1, EML5, ZEB1, SLC29A1, FAM53C, CD99L2, ATP6V1H, XRCC3, STXBP2, UROS, SRSF10, GLI4, GOT2, MICAL1, PIGS, STAT3, CYTH2, CYBC1, SPG7, UBXN11, FTO, SLC39A3, ADPGK, ACADM, TOP2B, TTC39C, MED25, ERLIN2, OPN3, ADAMTSL5, ARMC7, SCAP, ZNF513, CLSPN, CENPX, ANKRD17, IP6K2, MEFV, ELMO2, UBE3A, SAP25, CYB5R1, MTMR2, C3orf62, TIMM17A, ZNF41, TRAF6, EEF1G, COX6C, RAB1B, NPLOC4, TLN1, CCNC, EMD, NDUFS2, RPL18A, ATM, FRMD4A, OTUD7B, MRPL43, INTS11, TMEM41B, PPP2R5E, USP36, ZBTB39, RHOBTB2, CTSD, PNMA5, ITGB2, FANCL, ATG9A, GOLGA3, ECHDC2, PES1, CHPF2, DENND6A, ZNF75A, TPI1, ANKFY1, BAP1, LRIG1, ITFG1, CORO1C, GIPC1, AMDHD2, BSG, C9orf72, KCP, TUG1, MTHFSD, CCDC90B, FAM222B, B9D1, MTMR4, MRPS10, PLPBP, SNRPN, RARG, ATOSB, ATAD1, GMPPB, MACROH2A1, SYNJ1, SMAD3, NCBP2, XAB2, ABHD12, CACNA2D4, KDM5B, MEN1, MRPL52, CHMP7, VENTX, ORAI2, XRCC5, YJEFN3, NADSYN1, ADAR, DHRS4, CLTCL1, SLC39A4, CTDSP1, GDI1, BCL2L12, BAZ1B, CDK16, NDRG3, USB1, GTF2IRD2B, DAPK3, PRKAA1, DDX5, PRSS57, PPIH, UNKL, SETD1B, YBX1, PSMA1, SLC12A6, SLC35E1, PRDX3, RANGRF, PCNX4, ACSL1, NXF1, TEX2, EGR2, COG4, LMBR1L, SMG1, GAMT, NDUFC2-KCTD14, SHC1, CDC50A, DCTN4, ACAT1, RBM5, USP19, ABCC10, TMEM87A, CYB561, CLN3, CYFIP1, OBSL1, HELZ2, C5orf22, LARP4, ITGB7, SAMD14, HECTD4, UBA1, GNA12, BTG1, RANBP3, EPC1, BRD1, AP2M1, IRF2, ULK3, ABHD17A, SLC9A6, NKTR, UBE2A, FLVCR2, DDHD2, ZFYVE16, VEGFB, MED23, UBA5, JOSD1, CXXC1, SUPT16H, AKT1S1, ZNF687, IFITM3, ECD, MIIP, PI4KB, TMUB2, FAM117A, MAP1LC3B, SLC25A11, CDKN1A, TAF1C, CANX, MPP1, HENMT1, PPP1R9B, RSRC2, DNAJB11, SMIM29, FAM133B, SYVN1, MIDN, UBE2E1, CBX8, FMR1, SRSF4, EME2, EYA3, PLEKHG2, MTX1, PIDD1, NSMF, NECAP1, PTRH2, SNX21, DERL1, ABTB1, KMT5C, NIPSNAP1, RBBP7, PTOV1, MED24, ZNF23, ICAM1, HDAC5, SIPA1, NAB1, EPOR, MARCKS, MAP3K12, AARS2, SLC35E3, CPAP, TMED3, ZNF12, MATCAP1, NUDT5, QARS1, SH3PXD2A, CRELD1, ZNF668, WDR45, ZRANB1, TBC1D5, TAB3, INPP5E, ATAD3A, MGAT4B, ECHS1, TWF1, ARIH2, PIP4P1, GRPEL1, NAPB, SLC68A1, PDZD7, JMJD8, PSME3IP1, DNTTIP1, STK38, NME3, ZNF605, TTLL3, HEBP2, RHBDF2, GOLGA2, FANCD2, PREB, R3HCC1, ZNF763, TSNARE1, ANAPC2, FAM228B, TRAPPC14, NELFA, PEDS1, OSBP, HADHB, SPART, ARRB1, SLC26A6, NME4, DCTN2, NCSTN, VPS39, PIGT, SLC7A6, TP53INP2, ZNF83, DOK3, RRN3, ANO8, EZR, PLOD3, ZNRF1, HAUS6, CHORDC1, TYK2, EMC3, POLI, ADAM17, THAP3, ARAF, POLM, CCDC88C, PHYKPL, PHPT1, MRPL28, ZNF544, PHF12, LAMTOR4, XPC, OSBPL5, TTC28, DONSON, PEPD, ITGA7, MAP3K11, UBE2O, EIF5, NDRG2, COX16, ELOB, BZW1, DECR1, LAMTOR2, KDM1A, TOR1AIP2, PIGG, ALKBH4, CIRBP, CASP3, LRP10, TSLIG3C, ADCY3, COPS7B, FLNA, YKT6, SMIM14, HARS2, FIS1, TIMP1, NECTIN4, PPM1M, CDC20, YIPF3, U2AF2, TK2, COTL1, PIGQ, AP4M1, EVPL, CMC2, RAB5IF, OSBPL3, YTHDF1, TSC2, CTC1, NOL4L, RBM4, RAD52, SCARB2, DNAJC11, YIF1A, LTBP4, TOP1MT, SLC25A29, CD180, SLC47A1, VAC14, PLAA, DCAKD, ACAA1, NEK8, PARP6, RHOC, CYTH3, CILK1, ORAI3, GOPC, MOGS, SH3GLB2, CDK17, LAMTOR1, UBFD1, ARHGAP1, PNPLA8, VPS29, POLE, ACLY, CUEDC2, TPM3, DGKA, LPCAT3, GADD45GIP1, DUS1L, ALDH4A1, WIZ, AK3, LRG1, TMEM161A, GTF3C2, KLHL17, ISCA1, NECTIN1, BRD3, FDXR, TLR4, NAA10, STING1, AAGAB, ALDOA, SIK3, HSPG2, SIDT2, CTNNB1, LIME1, TMED1, FKBP4, DIAPH1, INTS5, SLC25A23, RABL2A, PPP1R1A, RCC2, COPB1, WDR91, AP4B1, NSD3, SLC35A2, TMEM218, ACADVL, ZNF692, RPLP2, FCHSD1, TUBGCP2, SNUPN, ARL16, EI24, PSMG4, KRCC1, B3GNT4, CD1D, USP7, ERVK3-1, DYRK1A, NECAB3, ARID3A, SLC11A2, ZNF274, FBRS, DDX23, HSD3B7, LRPAP1, ABHD4, NBPF20, PPP2CA, GALE, LYPLA2, HOXA11, CTSZ, RPL37A, SETD2, SYF2, SART3, KPNB1, SIGIRR, PDHB, HNRNPH2, TMC6, NIBAN2, PARVB, PLIN2, ANKLE2, RFC1, HIC1, SRPK1, TMEM121B, SHOX2, TUBA1A, ZNF84, HCFC1, SREBF1, RARA, TMEM127, LMF2, ILRUN, ZNF385A, WRAP73, MAP4K5, MPG, HMGN4, STK25, AK2, SF3B2, CHCHD2, LRRC57, JAK3, KCTD2, CFP, PPIL2, ATG16L1, HSPA5, VCPIP1, MROH1, ZNF106, MCRS1, STAMBP, ATP5F1D, ARFGAP3, GOLGA1, MIER3, FKBP11, SQOR, HDHD3, KAT2A, WDR77, REPIN1, SSH2, PARG, BCLAF1, EPS15, ITGA5, RPL21, FAM53B, AKIP1, FURIN, UQCC2, GIGYF1, JUN, TVP23C-CDRT4, GLT8D1, NDUFA11, MTCH1, CDK11A, LMAN2, TYW5, SLC2A1, GTF2F1, PNKP, DNASE1L1, UNC119, FBXW5, SAMHD1, SPHK2, CHMP2A, KHDC4, HP1BP3, PHC2, POGZ, PPM1D, BLOC1S3, SMG5, OGG1, TMEM80, CD37, PRPF4, UBE2C, KCNC3, YWHAZ, RABL2B, AMFR, HCK, SNAPIN, LAMA5, RNF7, OTUD5, ABCF3, SLU7, POLR2H

Column: 41467_2026_76648_MOESM18_ESM.xlsx-Supp_Figure_2e-o-Unnamed_121
Genes (1293): MRNIP, PIDD1, AFF4, BACH1, HOOK2, PPIH, PITHD1, RFX1, NOPCHAP1, NAPA, RPL31, NGRN, ATG16L2, DDX5, THOC1, CERKL, SPATA13, PRKACA, RMDN1, PIK3R3, DRAP1, HYOU1, MPC1, DNAAF9, BCL6, TMEM63A, CD99L2, HIC1, SFXN4, C3, C12orf57, FANCD2, EIF2AK1, RAB1B, HJURP, ARL6IP1, RBMS1, MROH1, TRIP6, LRRFIP2, SPSB3, BMP1, F3, SHKBP1, ZBTB48, TPRG1L, GNB5, C19orf25, OSBPL5, STAMBP, DLEC1, STRADA, POLG, SMARCC2, PNRC2, AAAS, AHDC1, PTGES2, CBX3, UBE2F, HDAC10, R3HDM4, GBA2, LSG1, NDUFS8, IDI1, DELE1, VAC14, PIP4P1, DNAJB2, CXXC1, RAB5A, USP19, NCBP2, NAPB, RSRP1, PLEKHG4, COG1, APOE, SIPA1, PCM1, EEIG1, ITSN2, MRPS28, CCT7, ELOA, MEPCE, PPIB, ZNF655, DNASE1L1, RANGRF, WDR6, CARS2, ABCF2, XPO1, MAP4K5, POLR3H, LRFN4, FMNL3, AP1G2, NSMCE4A, EEF1G, CLTCL1, POMT1, QRICH1, ZMYM1, FAU, P2RY11, AKNA, TFCP2, SLC29A2, MTG1, TNS3, SLC75A1, RHOB, PER3, RFC1, HM13, PPP1R2, TMEM101, STAT2, MARCKS, RGS19, TMUB1, TRAPPC2L, SLC25A39, NDUFA5, PIK3C2A, BSCL2, ARFIP2, ZER1, USP49, RHOBTB2, KCNE3, RAB3GAP1, BRAF, RHOF, RPS6KA4, PLIN5, SLC38A10, SNRNP25, DLST, TBC1D9B, PIP5K1C, CAMTA2, TTLL3, METTL3, NEURL4, HSPG2, ZCCHC10, DYNLT5, VPS37A, NOL9, CAPN12, ARL16, ELP1, RBM39, MBD6, ACAT2, CPSF1, SRPK1, SPTB, ZNF106, WDR41, MGLL, UBE2G2, JPT1, PRC1, RCC2, SF1, OSER1, VEGFB, OPLAH, OAZ3, DVL2, GRIN3B, CYB561, TNFAIP3, SNX33, PITPNA, LIG1, RAF1, CALM2, LAPTM5, DNAJC17, PDAP1, RHBDF2, NUDT16L1, DOCK6, RNF123, PGAM2, BAZ2B, NECTIN4, FIS1, TMED10, CCNDBP1, PRICKLE3, PHF23, LTO1, MYO1C, MTX1, PASK, EXO5, WASHC3, SNRPG, FTSJ3, MDN1, FBXO3, PTAR1, TPM2, SLC12A4, MTMR2, DNAJC19, BTN2A1, ZNF778, TRUB2, LRIF1, PARP1, TEX30, SIGIRR, ARF3, SLC47A1, GNE, PIN1, TIA1, FAM89B, SSR4, CERS5, CDC16, DMXL2, ZNF45, WSB1, FOSB, SH3PXD2A, FAM8A1, SSR2, THOC5, HNRNPC, SEC16A, OXA1L, NPTX1, FIRRM, POFUT2, DHX37, HSPA4L, ARPC3, PIM2, FXR2, ATP6V0D1, NVL, ZNF746, GNS, ARHGEF39, FGFR1, ZNF814, NBPF15, COX11, NBPF20, RPL28, HAUS6, ZDHHC16, MRPL10, KBTBD4, RRN3, MYL5, BBLN, HMGCR, ITPA, RTL5, LOXL3, AQR, YWHAZ, RAP1A, FNBP4, GCDH, MAN2B1, PPP1R9B, IRGQ, TSC2, ZBTB4, SAMD1, MANF, NIBAN2, CCDC71, CREBBP, LRPAP1, OLIG2, CCT2, TAF1C, BSG, DEAF1, TECPR1, QTRT1, MTO1, ERMAP, FUOM, TRNT1, RIPK1, TPRA1, MAD2L2, ZNF419, SAMHD1, ZNF468, IFI30, ZNF687, GDF11, GTF3C2, NCKIPSD, SLC35E2B, SUMO2, CTBP2, NDRG2, ZNF219, ESCO2, PPP1R3E, PIGT, MAP3K12, SMIM19, ZZZ3, CDC23, DERL1, MAPK12, ZNF616, B9D1, MTA2, ARIH2, HDAC7, SPAG7, KPNA3, ARHGAP4, ANKRD54, ZNF83, TCTN1, GRK2, LRIG1, MICAL3, MALSU1, PDHB, POLM, EPG5, COL23A1, PEX10, EEA1, RALGDS, HGS, ANP32E, SDF4, MAP4, SEPTIN3, MYDGF, NDUFB10, BBS2, GIT1, SUMF2, ASB13, ANKLE2, ZNF888, SLC26A6, ZBTB7A, NDST2, WDR45, NOL4L, SLC29A1, RNF216, SNX17, HECTD4, USB1, RAB37, TRABD, DCAF4L1, B3GNT9, GRPEL1, DDOST, SBF1, ARTN, P2RX1, CHKA, RABGGTA, USP4, LTB4R, BID, CHPF2, YTHDF3, HMOX1, RNF135, KAT2A, TSSC4, CCDC12, SMARCD2, DCTN1, TERF2IP, KHSRP, CSNK1G1, DPY30, DMAC2, DCTN2, ELAC2, SETD2, RFTN1, CDAN1, SHPRH, ST7L, NAB2, CFAP410, WBP2, DKK3, TMUB2, PHKG2, TRIOBP, EIF4G2, DCAF11, METTL17, UBAP2, NUBP2, UNC119, DDX51, ORMDL3, BCLAF1, RELL2, CARD9, SLC68A1, TRPT1, CHORDC1, INPPL1, SNF8, PNKP, TMED8, NADSYN1, SF3B2, U2AF2, CDC42SE1, SMU1, ING4, OTUB1, CIT, NME4, PKN3, RANBP3, RPTOR, KDM4C, SENP7, ITGAX, TMEM129, PARP12, TTLL12, MBD3, ERCC6, RBBP7, WBP1, GATD1, PCBP2, YPEL3, ANKRD13A, GON4L, ZYX, IZUMO4, C2orf68, CCT5, CYBC1, PISD, CASP3, ZDHHC8, MRPL52, TMEM80, COMMD7, EPB41L3, BACE1, IDUA, C8orf82, TKFC, PITPNM2, INAVA, AKT2, SH3BP5, PHC3, ELOF1, GOSR1, SH3GL1, INTS14, CLK3, OSBPL9, FAM53B, MSL3, DHCR24, ABHD17A, MEGF6, VPS37B, PLXND1, SLC10A3, SHQ1, ACAA1, AAR2, PYGL, OCRL, TSPYL2, ZBTB2, TRAPPC3, YIPF3, CD2BP2, ZNF875, FAM229A, MIER3, ZC3HAV1, GET4, INTS11, FTH1, ARFGEF1, UNG, DHPS, PMPCA, ABCA7, CCDC6, ZNF532, ARID3A, LMBR1L, ZNF12, USP45, RAP1GAP, NKIRAS1, MOGS, SLC8B1, CDC42, HECTD1, TLE5, COL1A1, SRP14, SURF4, SKIL, ZNF641, CCNY, ANKRD17, RCAN1, GLT8D1, POM121C, AIFM2, SPG7, MACROH2A1, RBIS, NELFCD, CTDNEP1, PCYT2, ADISSP, TBC1D20, ZEB1, LIG3, NBPF12, USP36, INSIG2, RNFT1, SUPT20H, ITGA5, SSH2, GIPC1, DDX23, PEPD, LMTK1, IPPK, ENSA, ANXA11, TXNDC11, NELFA, CRTC2, LRRC41, SHC1, NCLN, TK1, SPTLC2, LPCAT2, BTBD1, SGSH, SLC11A2, CYB5R1, SPART, GTF2B, GGA2, PUM2, STON1, OGFRL1, SLC39A3, B3GALNT2, TLE4, KCTD20, C1orf74, SCAI, TOR1A, STAT3, ZBTB5, CD37, C10orf105, KRT18, ASH1L, ACTN1, HLA-DQB1, VAMP2, ABTB1, PIGQ, RAB34, EZH1, ARRDC2, GDI1, CD53, LGALS1, SIL1, CIBAR1, REEP6, PNPLA2, DHCR7, DAPK3, ARRB1, PHKA2, GSS, FUS, CTCF, BECN1, ANTXR2, WASHC5, EFTUD2, NAXE, NSUN5, WIZ, GNAS, GTF2H1, PKM, SCMH1, CSPG4, CACNB1, LIME1, ATP13A1, FIBP, FBXW7, HENMT1, AP4B1, WDFY1, CTC1, TPP1, TIPE1, TOPBP1, PPP1R21, NDUFS2, FAM50A, TIMM44, CERK, RPS14, SAMD11, TARBP2, SLC12A6, MRPL43, CIAPIN1, RPA2, SLC39A13, TOP2B, IWS1, USP48, EXOC7, MIS18BP1, XRCC5, ATP6V0B, MEIS2, CLDN15, YY1AP1, ZNF81, TPP2, ERAP1, GOLGA3, YRDC, UHRF1, CYBA, ARHGAP9, CNPY2, CCNC, ECHS1, ZSWIM8, ATL2, BSDC1, NAA10, PLAUR, HNRNPAB, JUN, ZNF181, RHOA, FAAP100, VKORC1, PXN, GOPC, OTUD7B, MIEN1, CHTF18, EMC7, PIK3CB, C8orf76, SRSF4, RCBTB2, GIGYF1, RMP64, VDR, PRKAG1, MED17, GPX4, LETM1, PHC2, LYL1, YJEFN3, TBP, SIDT2, MRM2, ABCF3, CCDC90B, RASAL3, UBE2E3, PGGHG, MIDN, USP40, PSMD2, DGCR2, AP4M1, FAM53C, MATCAP1, SRPK2, HSDL1, TTC14, MAN2C1, TMEM175, PPP1CA, NUP62, SSB, ITGB1BP1, TOX4, MTMR12, ELMO2, FRMD8, GGA3, SNX10, ADAMTSL4, CWC22, MSH3, TMEM121B, AGPAT2, ARHGEF40, GCLM, FDFT1, STX3, KDM5C, EPN1, ZNF587, NFE2L2, STING1, FKBP2, MOB2, ESYT1, DDX55, RBCK1, BLTP2, ZSCAN25, MPPE1, ACACB, NUP43, QNG1, VMA21, RELCH, RPL30, CYB561A3, POGZ, MELTF, RPL13A, ZNF629, CIB1, NFRKB, PCYT1A, TUBB4B, TTYH2, ABHD15, MRPS14, TCHP, CBR1, CHMP1A, PRPF38B, TNPO3, FBXL3, B3GNT4, SLC9A3, MTCH1, SIK3, WDR11, SAMD14, CLN3, MRPL44, PARP6, ECHDC2, ATP5MG, MBD4, ZXDC, KDM2B, PHF21A, UBE2A, RRP1, PRKCSH, PEF1, ZNF428, TYW5, AIDA, NAB1, AK2, MCF2L2, D2HGDH, TRPC4AP, TMEM230, FHOD1, CSF1R, RPL18A, RPS6KB2, NFKBIB, TPI1, IL6ST, CCNJ, LIMA1, ZDHHC12, SLC17A9, TUBA1A, SFMBT2, PNISR, SYNC, INTS4, CENPX, FBXO44, TSNARE1, TMED4, FYRD1, DBNDD2, SNX6, TROAP, CYP1B1, GALNT6, STX10, BAZ1B, CCND3, ACAD11, MTPAP, STMN1, UBE3B, ZNF385A, IP6K2, RPL32, DND1, DTNBP1, RIPK3, CNR2, PSME4, PI4KB, ERBIN, MTOR, AHSA1, SLC25A23, KXD1, IFFO1, SNX22, PTGDS, YIF1A, DAD1, SPTY2D1, ARHGAP1, THOC3, ATP6V1E1, MAPK7, TESK1, ST6GALNAC2, RTRAF, RAB5C, SLC35A2, NKTR, INTS5, ARAP1, FOXH1, TLK2, CLP1, SLC7A6, SMAD3, XRCC3, ANKFY1, C14orf119, RARA, NOP56, COL8A2, ULK3, ANO8, ATP8B3, PDIA6, CUEDC1, DNAJA4, SF3A3, MCOLN1, PAGR1, MYCBP2, VAMP3, HELZ2, TUFM, ACCS, CD164, N4BP2L1, SUFU, KMT2B, TNPO2, TXNIP, CELF2, PPM1M, COX16, UBE2W, SHOX2, TMEM214, PAN2, POLI, SMPD3, HMGN3, SYVN1, DENND1C, RPL14, GNL2, MINPP1, GALE, CPNE3, LPCAT3, RAB11FIP1, HACD4, ITFG1, ACP5, ZNF768, ALDH3A2, CSPP1, KMT5C, CRACR2B, FARSA, TNRC18, SLC25A1, NFU1, HACL2, FAM3C, SUGP1, CDK2AP1, COL9A3, AKT1S1, CMTM6, SAP25, INTS1, RAB1A, JAK3, PEBP1, MRPS22, NOC3L, ICAM3, RNASEH2B, MVD, PPP1R42, TOP3B, RSAD1, CCDC88C, AGBL5, DENND5A, KDM6B, UCKL1, LIN7C, GALNT10, SARNP, GLYR1, RARG, PRPF4, LRRC14, ATP5F1E, FAM76B, CRELD2, TIMCC, CLCC1, TMEM14B, GDI2, IDH3B, MPO, ZDHHC20, NDUFV1, KMT2D, IFI6, PCNA, SEMA4G, WDR89, ELMOD3, ACBD5, PITRM1, AMFR, BRMS1, UBL5, TMEM184B, NPLOC4, UBE2O, ROCK2, NMI, DHRS4, TAF8, PYGO2, TGM2, SEMA3G, ZNF180, PARP15, TRAF4, RPUSD1, B3GAT3, WDR73, IL10RB, DGKA, HOMER3, RECQL5, PIH1D1, DBI, TRAPPC14, DAG1, RIC8A, NT5DC2, BLOC1S2, ADAM17, ZNF84, LTBP4, TMEM218, STK24, ABR, MBD1, AGAP3, STK16, KBTBD8, BIN3, TNIP1, TIMP2, TESC, ASB6, SART1, NECAB3, CXorf38, ARL4A, PSMC3IP, TOM1L2, LYPLA2, GPR132, ABHD12, ITGB7, CASP9, RSRC2, GOLGB1, HSD17B10, FAM228B, SYMPK, ZNF513, IFRD1, FBXO42, SNX14, EIF4E3, NAT9, MED24, GMIP, CCZ1B, DCXR, CFAP44, OGFR, VTI1A, TRADD, SLC25A11, ELL, NSRP1, SEC31B, CDK10, CHCHD7, FBXL6, AIFM1, HEATR3, PGM2, ADRM1, ANGPTL6, TAB3, CHD4, CFAP119, ABHD4, CFLAR, LCORL, KLHL17, UBA5, ARHGEF11, AKT1, CNTROB, PEAK3, NCDN, SUPT16H, RIOX2, HMGCS1, KHDC4, ASL, ANPEP, PRDX2, AHNAK2, ZC3H7A, ELOVL1, PLTP, HYPK, VRK1, ATOSA, GK5, COA5, ATP5PO, DOK3, GPR108, DEDD2, DMTF1, EIF4A2, PLOD3, ATP5PD, DHX34, ISCA1, POLE, MXRA8, ZNF426, MRPL38, TOR1AIP2, CPSF7, DTYMK, CDK11A, ADPRH, AUP1, RABIF, KRAS, SLC41A1, ZDHHC24, DDX6, BAHD1, C2CD5, NXF1, MAPK1, ACD, SUN2, TCFL5, FBXW5, TRMT1, EYA3, PACC1, AMACR, SERPINB8, NDRG1, DUS1L, FLNA, CALM3, MLLT1, CTSD, CNBP, ARFGAP2, ADCY3, STK25, NADK2, NABP1, HLX, YWHAH, WSB2, ASB8, PLEKHH3, ADAM10, ANKRD28, CTSB, RFFL, CFAP92, OAS3, PLAAT3, ANAPC15, LRRC24, FUZ, ECH1, CTDSP1, DGKQ, KRCC1, PWWP2A, PGGT1B, WDR55, RSBN1, LRRC59, GOLGA2, TEP1, ZNF740, POP5, VDAC1, DLX4, CDC20, TRIP10, WDR74, CBX1, SLC2A1, SPHK2, TMEM165, MXD3, CORO2A, NFX1, CCNF, DAP, MTHFSD, USF2, OPN3, ZNF395, PPP3R1, BMF, TMED1, CRLS1, EXOC2, EIF4G1, NSMAF, HNRNPL, ARFGAP3, SLC25A3, SEC23B, LYSMD4, ZNF564, CARHSP1, MSRB3, MGAT4B, TVP23C-CDRT4, LGALS8, GRIN2D, SCARB2, SSBP3, ITGA7, GPAA1, ATP8B2, IDH2, MYD88, DPP9, ST3GAL2, ZFTA, VPS29, SREK1IP1, PCNX3, ATP5F1D, MESD, AZI2, PDLIM7, ISYNA1, NRBP2, HARS2, TUT7, DDA1, VASH1, P4HTM, NUP214, UBTF, EVPL, SRP19, PRAF2, HAL, MIS12, MED25, NAA60, SRP68, SETDB2, UBP1, EIF2B5, MMS22L, PSMA7, SLC35E1, SIAH1, EMD, GANAB, ROGDI, UCP2, SFXN5, RHOC, ZNF668, CRELD1, CDK11B, ZNF461, FOXM1, XPC, MTIF3, ZSCAN30, IFITM1, PARL, BORCS7, DCAKD, NDRG3, FOS, EBP, SDC4, TEX2, GUK1, CDKN1A, ALS2, UQCR11, TUBA4A, FLII, VPS13C, LSM1, DIAPH1, EIF3D, UPF3B, BTBD2, EHBP1L1, RHOT2

Column: 41467_2026_76648_MOESM18_ESM.xlsx-Supp_Figure_2e-o-Unnamed_138
Genes (1272): CRELD2, SUMF2, TUT7, KIAA2013, ACSS1, TLE5, ZFAND5, DOCK6, CNR2, HDHD5, CDC42, CENATAC, MAPK7, SKIL, VPS36, CEBPZOS, RHBDF2, CYB561A3, HCFC1, AUNIP, DDX55, ST6GALNAC6, PKM, IRGQ, DNAJC7, CTDNEP1, CEP68, UBE2C, APEX2, EIF3G, PIP5K1C, GMPPA, TTC3, FGR, IPPK, REV1, ZNF83, TDP2, DDA1, SUMO2, ARAF, DNAJB2, PLAA, NSMAF, CALM2, CNPPD1, RNF149, ATG16L1, TYK2, GCDH, ECHDC2, P4HTM, ANKRD28, LYPLA2, ARHGDIA, MYL12A, ORMDL3, UBL5, SLC10A3, YIPF2, FAM3C, TTYH2, EDF1, SLX4, CARD9, SIAH1, M6PR, CTSB, HENMT1, SSH2, TMUB1, DCXR, SNUPN, AAAS, CIRBP, NDUFA11, PIGZ, SNF8, PDK2, DCP1B, FNIP1, CANT1, SBF1, ZNF354A, UBE2S, TMED4, TNK2, RFFL, ZNF426, PRKAR1A, FYRD1, AKT1, NOC2L, SGSH, ATOSA, H3-3B, MED24, FBXL12, MROH1, PPIB, BACC1, TOX4, STING1, CORO2A, IP6K2, ZNF687, C14orf119, MTX1, LYL1, KDM6B, LRRC57, INTS1, IGHMBP2, B9D1, SNAPC2, MYO1C, TAX1BP3, TSG101, BMF, IL10RB, SMIM29, HACL2, MAP1LC3A, ROGDI, CASP9, CDC34, TNPO2, PRDM4, YJEFN3, ARPC2, C1orf159, VPS37C, SNX22, PHF23, ATP5MF, CCSAP, TOLLIP, DYNLT5, PEPD, DYNLT1, MBD4, TLE4, RNF14, INTS11, SLC25A19, CYB561, CEP250, MTCH1, ZNF428, CLN5, SPOUT1, ZRANB1, KBTBD4, CCDC186, ELOVL1, G6PC3, MYL5, ANKRD52, PABPN1, CHMP7, MSL3, SF1, MKNK2, MBD1, RASGRP2, DONSON, UNC119, RC3H1, FLI1, AMDHD2, DHRS4, IFITM2, ARL16, LRIG1, AK3, ABI1, RAB37, TSPAN3, ZNF41, USP40, NBPF12, ZNF461, SIRT3, FAM89B, CIAO2A, DNAJC14, ERCC5, ARSA, PKIB, ITGB2, CAPZB, SH3GLB2, PAF1, TSC1, OGFRL1, HEMK1, XRCC3, SIDT2, SIPA1, ADAMTSL4, ADIPOR1, TOR1A, CCDC142, SLC35A2, MRPS22, MRPL20, NDUFS8, TCP11L1, DENND5A, LPIN1, PISD, PLEKHH3, TBL1XR1, RAD52, WBP1, ANO8, CCT7, MRPL52, NEURL4, ARTN, NIPSNAP1, FBP1, NGRN, DTNBP1, NBPF9, SPTB, AP3D1, SRPK2, C19orf25, LMTK1, CIT, PCYT1A, TRPM2, CDK11B, CXXC1, NPRL3, NDUFC2, FAAP100, IFITM3, DCAF11, PSMA3, NUP43, TCF3, DOC2A, TSLIG3C, ELAC2, SEC62, FXR1, LRRC41, USP48, PITPNM2, GDE1, TLN1, BACH1, MTOR, MAN2C1, DNAJC4, SUB1, DGCR2, FAM193B, GLI4, SPRYD3, SEMA3G, USP19, CFAP92, IZUMO4, ROCK2, NUFIP2, UBR4, UBP1, NUMA1, S1PR5, SLC38A10, EIF6, KHSRP, TERF2, CXorf38, ANAPC2, MVD, MGLL, SPSB3, NCSTN, PCDHGB4, SRPRA, SPAG9, CNBP, TRMT1, RCC2, RAB1A, EVPL, RGS19, DBNDD2, OFD1, GCNT1, LIG3, KHNYN, STXBP2, CERK, FIGNL1, TMEM70, WDR6, CD63, ENDOG, AGAP3, ICAM3, NOL4L, FLNA, GTF2F1, MAP4, PLLP, SENP7, ZNF160, SUN2, EFTUD2, VDR, PEX5, ELP3, KIAA1614, ZC3HC1, MYO1F, ANKRD44, NACA, PDCD6, CALR, UBE2Q1, SNAPC4, FBXO44, SMARCD1, HERC1, FBXO11, MEGF6, LRIF1, PXN, ATXN7L3, RPL7A, PLIN3, ARHGAP4, ECPAS, SIGIRR, GSK3A, CD2BP2, SLC66A2, SNRPF, DERL1, MCM5, ISG20L2, SFXN3, BCL2L12, GUK1, NCBP2, QTRT1, TRUB2, TAB3, HIC1, MAP3K5, APOBR, PDZD7, BRAT1, POFUT2, ELF4, NDUFV1, CFAP119, ZNF320, DIAPH1, COA5, EIF4G2, SULF2, TMEM106C, GPR108, BECN1, STAT1, MUC1, LUZP1, KPNB1, BSCL2, DHX37, ATP8B3, QARS1, PCDHGA6, WDR45, DNAJC21, SFXN4, TRAPPC6B, BACE1, HSP90AA1, SEC31B, ARHGAP9, WBP11, SSR4, STK38, NDRG1, CCZ1B, PRICKLE3, ZNF490, ALDH2, FBXO46, STK25, P3H1, PIM2, IFFO1, SHISA5, HYPK, U2AF2, PASK, SLC25A3, RASSF5, ADI1, NSMF, CCND3, TMEM87A, COMMD6, NPLOC4, BRAF, NDUFS2, KRT18, ELMO1, HYI, HSD17B10, GNB5, KEAP1, SLC5A2, KCTD12, CPSF1, HGS, ZNF768, PI4KB, SPAG7, RNASEH2C, TMED10, INPPL1, GLOD4, ASXL1, FUBP1, MRNIP, PARP1, MIA2, RIPK3, AIFM2, TMEM168, VAMP3, VOPP1, SLC20A1, UBE2E3, USP45, COL8A2, ATP8B2, TIA1, GATAD1, USP30, AKT1S1, TMEM39A, FHIP1B, TBP, GLT8D1, SIRT2, PCDHGB5, ZNF468, EIF3D, UTP6, TRIM28, POLR2H, RRP12, PIDD1, FIBCD1, DND1, RHOF, SAR1B, CARS2, IRF2, PIAS2, OSBPL5, ZNF260, NUP62, OSBPL3, FAM222B, ZNF776, MRPS25, CBX1, SAMD8, GOLGA1, PFDN5, BAZ1B, ATP6V0D1, CLMB, TK1, FAU, ADAMTSL5, HSP90AB1, ODC1, RPL18A, SPTY2D1, FLYWCH1, UNKL, RAF1, OCEL1, ATP6AP1, TPM3, CUL3, ADAM8, BID, RELL2, PPM1M, ZSWIM8, COX17, ATP5F1A, ELL, MICAL1, CCDC90B, FUZ, MIDN, MMAB, ZNF395, PHC2, GMPR2, WDR70, DUS1L, MTA2, RBM5, CPNE3, CCDC12, ZNF419, PIGK, ITGA7, ZNF558, ZNF514, OSBPL11, UBAP2, TXNL4A, TUBB4B, SEC24D, PEX2, RUSF1, XPC, RAB1B, FAM177A1, EXO5, EMP2, PARG, EPN1, ZBTB14, SSBP3, ZNF177, PHF19, MIF4GD, R3HDM4, RAD23A, PARL, BAIAP2, DBI, CHORDC1, TSSC4, HMGXB4, ZNF529, PAK1, ZFTRAF1, SLC25A23, PCDHGB7, DCAF4L1, MBD6, GSK3B, ARF3, DDX17, CERS5, ACTR1A, AKAP8, LATS2, LSM14B, ZNF23, NAPA, GOLGA2, EZH1, FAM228B, NOP2, RPL23, LTO1, NSMCE4A, GDI1, TVP23A, COL23A1, EME2, ULK3, MICU2, DGKA, IRF3, PTGES2, TESK1, BRD7, PACSIN2, ZNF548, DDOST, AK1, SCAMP2, DNAJC11, TTLL3, POLD4, RHEB, MVP, ZNF274, ZFTA, PDHB, XPO1, ATP5MC1, PEF1, DCTN2, KRCC1, FES, HYOU1, CELF2, GPR68, CZIB, LRPAP1, RNF19B, TAOK3, MAPK12, RBM14, ZNF322, WASHC2A, ITSN2, ZNF789, ZNF766, RPS27L, STRN4, SNX21, SLC26A6, PPIL4, HDAC7, ORMDL1, SRPK1, NECAB3, TAF10, PSD, RFXANK, MSL1, KDELR2, PRRT4, LBR, SORT1, LRWD1, EDC4, LAGE3, DMAP1, HEXA, PRKD3, NUP188, ACADM, DEPP1, AMFR, NCDN, DCTN1, SLC12A4, ATXN3, PLIN2, PSME4, NUP42, ZCCHC10, RAB3GAP2, NUDT5, COPS7A, IGFLR1, BAP1, VTI1A, MAP3K12, ZRANB2, INPP5B, ARMCX5, UBE2N, POLG, PHF12, HDAC5, STX3, OLIG2, RCAN1, HADHA, JAK3, PRPF38B, CYBC1, PRKRA, RTL5, SMPD3, NOP53, PCYOX1L, CWC22, CHD4, ST6GALNAC2, CAAP1, ATP5F1D, VDAC1, MTMR2, CCDC88A, NDUFB8, TRIP6, PTBP3, SLC2A1, HPS1, TADA3, FOXH1, GOT2, ZNF546, KLHL12, NAB2, ZNF564, CWF19L1, NFS1, PRKAG1, SLC7A6OS, SNRNP200, KAT5, FIS1, GIGYF1, CLTCL1, ZNF32, HAGHL, TP53INP2, EIF2AK1, ALS2, ZNF646, GMPPB, TPD52L2, CMTM4, TVP23C-CDRT4, NME4, ZCCHC14, NOTCH2, SRRT, STK24, ICAM1, FAM111A, CLPB, TIGAR, SLC39A3, DAGLB, SQOR, SEC11A, ING4, CEP135, GTF3C3, ATP6V1E1, RPL9, ACTR3, CUEDC2, ADH5, UPF3B, NABP2, NCBP3, UBXN1, USP49, CFAP410, SUPT16H, TMEM230, CIB1, PNISR, CPNE1, HNRNPC, SCMH1, VEGFB, POLG2, PPP2R1B, LRFN4, U2AF1L4, TELO2, ORAI3, MRPL43, RUBCN, ADCY3, MAP2K4, PGAP6, KPNA3, MRM2, RAP1GAP, NPHP4, ATP5PD, VPS29, POM121C, NOL9, ATP13A1, SLC25A1, ZNF513, PDLIM7, CCDC69, RPAP1, EYA3, MAPKAPK3, LMBR1L, ANAPC15, NAT9, TOPBP1, PGGHG, TMUB2, GNA15, TSPYL2, KCNK6, CCDC71, ARHGEF2, NAPB, C2CD2L, RHOT2, NDUFB5, REPIN1, CBFA2T3, TK2, BLOC1S5, GNPDA1, KMT2B, CCDC57, VAMP1, PWWP2A, ENO2, GET1, KMT2D, CNP, GRPEL1, DLX1, B4GALT3, MIER1, DDX19A, CTNNB1, HAUS6, MYD88, ACLY, ARFGAP3, CENPX, NFE2L2, WASHC5, SPATA20, SAMHD1, MBD2, MTO1, ATOSB, DDX23, LAMA5, TNIP1, HSPG2, SDHB, VAC14, TGFB1, DUSP1, APBA3, PCDHGA5, DMXL2, UBA1, IFITM1, KIAA1191, SLC25A29, ACTN1, NUP214, XPO7, ZNF148, HOMER3, CHMP2A, HMG20B, DHDDS, JPT1, PNN, RBBP7, PPIH, ACP5, ALDH1A3, MAPKAP1, SIRT7, HEATR1, ATM, GALNT6, MTFR1L, RPUSD1, MTPAP, CORO1C, ADAR, HEBP2, EXOC7, VMA22, RPA2, GBA2, ITGAX, UBE2A, SYVN1, HYAL3, ZDHHC24, TMEM44, NCOR1, DDX51, ANKRD13D, VPS16, ADGRD1, CD99L2, LAPTM5, SLC41A1, THUMPD3, IDI1, H2AZ2, SLC29A1, TKFC, SETD1A, MFN2, ISOC2, CCT6A, FKBP3, SIN3A, CLN3, LPAR2, USP36, GON4L, LZTR1, SLFN11, CFDP1, SHC1, BCLAF1, NAA10, ZNF385A, AMPD2, NPC2, SYNGR2, CIAO3, ARMC7, HSDL1, MED16, ARHGAP45, SIVA1, ARFGEF1, CDK11A, DGAT1, UCK1, DDX6, RNF25, C1orf174, PCDHGA1, CES4A, VTA1, NAGK, FIBP, TNPO3, TEX264, CBX8, YWHAH, ARFIP2, DCBLD1, FDFT1, DNAJC17, RNPS1, ATP6V0A2, ZNF706, HDGF, ANXA11, CPAP, PMM2, SDF4, CYTH3, ANTXR2, FCHSD1, KLHL17, RASAL3, TIMP1, ZC3H4, STX17, B3GAT3, TOP2A, ANGEL1, WRAP73, ARFGAP2, RHOC, PRC1, CAPS, ABR, TRAM2, GGA3, OTUD5, RMND5B, ZNF106, P2RY11, ZNF101, CPT1B, METTL26, INKA2, R3HCC1, GGACT, JTB, HIP1, CTSZ, CBX3, CRELD1, PPM1G, ZNF641, ZNF875, C2CD5, MBD3, PNKP, FXR2, USP7, NELFA, ORC4, CEP97, MEN1, LIME1, NIBAN2, RPL31, AGBL5, SLC25A39, APOE, RABL2B, CSRNP2, FOXRED2, ANP32E, JMJD6, TBC1D10B, GLG1, HSPA6, SAT2, UNG, MCM4, NICOL1, TTC14, PLCG1, HNRNPUL1, TSC22D4, TMEM184B, DEXI, CACNB3, GRINA, LIN37, HDHD3, RPL14, TAGLN2, PCDHGB2, SNRNP25, ISYNA1, VAT1, RBM39, MEIS2, SEC23B, INTS14, NDRG2, KAT2A, DVL2, ZNF45, RIPK1, TRAF4, AP2M1, PLTP, DGKQ, NAB1, GPRC5C, ABHD17A, RCCD1, GPHRA, ELOA, RPL13A, KIF24, PCDHGA3, ALYREF, TMEM101, ELOF1, UTP18, UBQLN4, PLAGL1, RPS26, TMEM218, FNBP4, RFC1, PPFIA1, MZF1, VCP, GTF3C2, ADAM17, PSMA1, ANKFY1, SEC16A, MOGS, GGCT, RAB11A, RDH10, NR1H2, NARS1, MTMR12, RANGRF, TXNDC11, MAP3K13, CDAN1, CAPN12, CMBL, TUBA1A, GALE, INTS6, PIGQ, FHOD1, ZMYM5, DNASE1L1, PHF21A, WDR77, LTN1, MCRS1, NABP1, STAT3, TSC2, SMIM19, MRPS11, ZBTB48, POLI, ITGA5, COPG2, PLEKHG2, SLC8B1, RPL23A, AP1G2, NR3C1, LYST, PCDHGB6, TOP2B, RNF114, PHETA1, TEX10, SOD1, SLC25A11, NRBP2, VPS39, SRRM1, PRDX3, DCLRE1C, CFP, PIK3R3, B3GNT4, ZC3H7A, PRMT7, NDUFS7, TBC1D9B, TAF11, CSTF1, WNT10B, EEF1G, TIMELESS, RMI2, MACROH2A1, METTL3, KCTD13, SCAF4, PNPLA2, ESYT1, AP1G1, MXD3, ANPEP, BRF2, RSRC2, ZNF740, JMJD8, EIF4E3, YPEL3, TUFM, MAP2K3, HDLBP, SLC4A2, HAGH, BLTP2, KPNA1, POLM, S100PBP, CHSY1, HJURP, POMT1, RETREG3, MRPL27, CAMTA2, PDIA3, INPP5K, CALM1, TRAPPC2L, SRSF6, GOLGA8B, MARVELD1, MTHFSD, SETD6, HP1BP3, E2F4, GTSE1, PEDS1-UBE2V1, LMF2, DENND1B, NT5DC3, KCTD9, EMC3, MYCBP2, CD37, FAM50A, ZPR1, ADGRL1, TP53INP1, MRPS28, FCHSD2, NT5DC2, IVNS1ABP, ZNF778, FBXL5, MIIP, TNIP2, TAF1C, IMMT, BSG, ATL2, USP15, STK16, MYBBP1A, MCMBP, USP34, ANXA7, ATP6V1H, LTBP4, NFRKB, NCKIPSD, MLLT1, ACADVL, ZFYVE16, GNB1, RUNX1, HNRNPL, SETD2, NENF, RFNG, C1orf56, BIN2, FAM53B, ELOB, RFX8, ZNG1E, HIGD1A, PAPOLA, OGA, RANBP9, RNPEPL1, SPECC1L, GLYR1, ZNF780A, PGAM2, SPPL3, SLC75A1, ACTR1B, ZNF384, GANAB, PFKL, ZNF616, TMBIM1, CHTF18, GPCPD1, INTS2, LSM7, GET4, DLX4, ABCA7, PRAF2, TSN, ST3GAL2, ZNF888, FOS, RECQL5, RIC8A, TMEM80, AP4M1, HECTD4, SMARCD2, PARP15, WRNIP1, GNAI3, DCUN1D2, AIFM1, TNNT1, DOK3, SEMA4G, ERP29, COTL1, MESD, ABHD12, KRI1, TECPR1, CYB561D1, NDUFAF8, VPS4B
